Paper: PMC6333105
Source: Rummagene, which extracts columns of genes from supplementary tables. Genes are given as human symbols even where the study used another organism, and not in the table's order.

Column: fcimb-08-00437.nxml--Validated_targeta
Genes (5): IGF2, TRAF6, DOHH, FGA, MYB
